Paper: PMC11217446 (part 3 of 6)
Gene lists read by software from the paper's tables and supplementary files (Rummagene). Names were converted to human gene symbols, whatever the organism studied; row order is not kept.

Column: 41467_2024_49673_MOESM3_ESM.xlsx-ΔKEAP1_IR_-2_vs_sgAAVS1-Symbol
Genes (697): MMAB, CCNB2, CYP4V2, SLC6A13, TMEM97, NDUFC2, PDK3, SRXN1, TMT1A, ZGRF1, GDA, DLGAP5, VRK1, YWHAE, H2BC21, AQP7, PRLR, TRAP1, ADGRL2, AQP5, PRR11, KLHDC7B, SCNN1D, ARID5A, FBXW10, ABCG1, IDH2, C5AR1, EFNB1, TRPS1, HCN2, KIF22, LSMEM1, LFNG, LAMP3, MED18, PIR, CLCN1, BCL11A, BCL11B, MYH3, TNFRSF19, TNFAIP2, LGR5, RRM2, ENO1, PYGL, H4C8, LRP8, PRIM2, SCIN, NCAPG, CLDN9, CBLN3, CIP2A, MISP3, PPP1R15A, NECTIN1, ANKRD22, DMGDH, NQO1, HSD17B7, LMNB1, LDLR, CMBL, LYPD6, HACL1, SLC7A11, GJB6, CHRNA9, ZNF503, KCNH8, PRSS1, HNRNPLL, MYO1B, H2BC5, GINS2, CDCA7L, IL32, DPEP1, ALPK1, ZNF10, RAD54B, SERTAD1, PLIN1, SEC24A, CRYGS, MAFB, LIPG, MCM8, GSDMB, PCSK9, SAMD13, RMI2, CCDC68, SEC24D, PLAC8L1, XYLT1, H2AC25, MUC13, NAPSA, MSTN, C1S, UGT1A6, ZNF461, PROCR, UCP2, ZBTB26, INTS6L, BTG1, MKX, S100A2, ASPH, SLC8A1, H1-10, ALDH1A3, ZNF688, TYMS, PGK1, NCAPD3, BEST1, GRIK5, C10orf143, SPINK5, FASN, UGT1A5, NPR2, ARRB1, MPP1, GABBR1, CFAP70, SLC12A2, ORC1, PARP1, KLHL4, DISP1, DLL4, MTBP, PHYHD1, CALB2, CABYR, SOCS1, FGF21, MLXIPL, AKR1C3, PRSS35, CLEC18B, CTH, CACNG6, E2F8, ASPRV1, CBX4, CALCA, PHTF2, GPR161, RPA3, PGD, SLC16A14, KRT71, VEGFA, CASS4, TUSC3, HRNR, ERI1, ZNHIT2, ZNF33B, ZNF367, HMMR, MCM6, GALNT18, JUN, NRIP3, AUTS2, THSD1, LEAP2, GSTM3, QPCTL, KIF2A, PLAAT3, MYBL2, PYCR3, NLRC4, TIGD6, DPP4, FAM216A, FBXW10B, CHRM3, OSGIN1, MPP2, ACAT2, CLDN2, GSR, ZNF19, ELAC1, AKR1B10, H3C6, ACLY, DEK, TUBA1B, CYRIB, H3C10, MTHFD1, TKT, RAB3B, LRRC1, PNPLA3, PGM2, SLC1A3, PTPRK, TTK, QRICH2, HMCN2, BUB1, GPT, G6PD, COL28A1, MVD, WFIKKN1, CBY2, H2BC12, CEBPG, CPLX2, MAD2L1BP, FANCF, GPX2, FERMT2, MIPOL1, TEX14, GABRE, CENPI, ZNF519, TCTN2, NUP155, TFRC, PBK, CEP170, ATP6V1H, H4C9, TK1, ENTPD1, APOE, SLC25A5, XRCC2, HMGCS1, TSPAN10, NUP37, GPRC5C, MORC2, SCD, TMEM143, CENPU, CHRM1, MSH2, TALDO1, PRKG2, SERPINB5, CSAD, RRN3, ITGA10, IL1RN, SAMD11, NME7, KLF10, TNC, LMCD1, ASB9, MT-ND3, MALL, MTMR2, IMPDH2, IL18BP, RFC5, TMEM135, UBE2T, BARD1, SLC61A1, DNA2, PNPLA1, EPS8, KCNC3, HEG1, ANKRD24, CLIP3, LCN2, DHTKD1, STMN3, HELLS, MST1, DUSP2, RPP38, ACTG1, TPH1, STK32A, LGALS1, GJA3, PAPSS2, SHC2, HAUS1, ATOH8, SLC6A6, CD101, AP2A2, PARPBP, FCGBP, TRIM21, CEMIP, PTGR1, MAT2A, WDR76, CDT1, UPK3A, RECQL, IL13, NANS, GCLM, MCM3, C12orf60, TUBB4B, IPO7, KNTC1, HDHD3, GARIN1A, CYP51A1, SDR42E1, P3H2, GLDC, OIP5, KRT15, CARMIL3, AURKB, SPC24, ZNF843, FANCG, FIRRM, ABCG2, TXNRD1, ALDH3A2, IL33, IL12RB2, ITPR2, PDE4A, LRGUK, SLC7A7, REPS2, GPRASP1, PRR9, TOP2A, NCAPH, RPS6KA6, RFC3, ZNF141, RGS16, VIL1, IPO11, ADRA2C, ARHGEF26, L2HGDH, FGF18, PRSS2, HOMER2, PTN, ZNF385C, PRPS1, PHGR1, TCEANC, FDPS, DCHS1, PCYT2, TMEM150A, BRIP1, CFP, IDI1, CENPN, HERC5, SMIM11, TNFRSF9, CPAP, DOC2A, SPTBN5, MVK, SNORC, LDLRAD1, ANGPTL4, TBX19, ITGA2, E2F1, CCNE2, SQLE, HNRNPL, INPP5D, NXT1, FECH, SGPP2, WDR72, RAD18, CCDC187, KLF2, CYP24A1, DUSP1, SPOCK2, SPATC1L, CYP4F3, GADD45B, AKAP12, DLG4, OSR1, NUF2, PLAT, ACAT1, IKZF2, MCM4, MYRFL, SASS6, DIRAS2, SLC45A1, SLC16A9, LIG1, LPCAT1, ACSS2, NAV3, ALDH3A1, PCLAF, RGS11, EGF, BMF, EGR2, UGT1A1, SLC44A5, ZBTB7C, HAT1, CENPW, KCNJ10, GPN3, CEBPB, KLK3, MSMO1, HKDC1, DHCR24, TPTE2, LRP11, IL20RB, GNAL, INSIG1, PCNA, PIMREG, DHCR7, SLC46A3, ZMAT1, H2BC11, NRBP2, DCLK2, IQGAP2, AHRR, RNF223, FOSB, ZWILCH, EGR3, CDKN2C, CENPH, LRRC37A3, MRAS, DOCK3, CENPQ, E2F2, ATAD2, PLB1, SAXO4, CD8A, ADA, CCNA2, ACSL4, ZNF577, PRIM1, RAD54L, JAKMIP3, KCND3, FOXO6, USH1C, SLC47A1, ARL4D, PTDSS1, TMEM236, MAP2, ENTPD3, KIAA0319, IL11RA, H2BC18, CLSPN, AKR1C2, RFC1, ITGA9, PALLD, PAQR8, KLRD1, IFT25, SMS, KIFC1, NCAPG2, PGBD1, ANLN, ZWINT, KLF8, UGDH, UHRF1, HMGCR, BCDIN3D, TRIM66, FDFT1, ECT2, CSTL1, N4BP2L1, CCT4, LIME1, CDK7, ACACA, COCH, DAPP1, ZFP36, APOBEC3B, SERPINA1, TLR6, KIF2C, COL7A1, SMC2, PLEKHO2, CHEK1, POLE2, SHMT1, PKP2, PTPRN2, ZBED8, DDIT4, MEGF9, TM4SF1, NIPSNAP1, MCM5, LRRN2, RNF25, IER5L, POLD1, REELD1, NNMT, ASAP2, COL5A2, RAD51AP1, ZNF596, ZNF703, GLA, CHAC1, USP37, ALPG, BUB1B, TRIM13, FOS, GMNN, H2BC15, CDC25C, SIAH1, PRDM6, HRCT1, STAC3, CDC45, PMFBP1, NRIP1, CSE1L, H1-2, LYPD6B, SLIT1, CD109, MCOLN3, DCAF4L1, HDDC3, NMU, ITPKA, ABCA12, CHML, CCR2, ZNF574, ASMTL, ARHGAP40, CLU, H2AC6, FGD2, CYP2F1, AP3B2, TIMELESS, IDNK, TXNIP, CYP27B1, AMY2B, CCNG1, ANKK1, ACP3, DEPDC1B, SEC31B, KRCC1, SHLD1, TGM2, ADGRG6, FRG1, SHCBP1, MAD2L1, LPIN1, PLS3, ATAD5, CCL26, HR, LSS, CHN1, PCCB, CDA, GSTM4, LAMA2, ATF5, ITGA1, TP53AIP1, ZNF296, H1-0, SLC5A3, ACSL1, SLC25A40, SPTSSB, TRIP13, CYP4F11, EDN1, GCOM1, ACSL6, NSF, SLCO2B1, LRIF1, CDC6, TMEM178A, GINS4, ETFBKMT, GM2A, DYNLL1, EGR1, GGACT, TNFSF13B, ELFN1, ZFP2, CYP27A1, LGALS9B, ZNF18, PDGFA, KIF11, PRKDC, ZNF571, SLC2A10, LARP6, FANCI, SDHAF1, RHOB, ME1, ZNF420, NDC80, SNRPA, ABCD3, C6orf163, RBM12B, BLOC1S3, ANKRD2, TNIK, SYCP2, GCLC, CEACAM6, AQP3, MCM2, RRM1, PF4, PTGS2, GNE, ALPP, SPRR2D, ABCB1, WDHD1, HAVCR2, PNPLA7, AKR1C1, GPX3, CDCA7, ERICH2, PTPRR, MZT1, CUTC, DSCC1, OSBPL6, SPARC, PRSS36, MAML3, FAM194C, IDUA, IER2, ANXA6, HOXD8, TRPM5, WNT5A

Column: 41467_2024_49673_MOESM3_ESM.xlsx-ΔSGF29_IR_-2_vs_sgAAVS1-Symbol
Genes (1949): PPIL1, RFC5, CXXC5, CXCL3, SYNE1, PRKG2, POMP, MEX3C, CCDC77, H3C6, AGR2, GFPT1, RHOU, TPT1, RFC3, TUBA1B, VCP, BRCA2, RASSF8, COL7A1, FZD8, ZFP41, TMEM229B, SEC31B, KLHL30, TPO, TIAM1, HROB, AGXT, SIPA1L2, MTCH2, SPATS2L, LIPA, ZSCAN12, ACBD7, JPT1, PCSK9, COMMD9, NOC2L, NUP188, TP73, KPNB1, UNG, GARIN1A, PRDX3, ANGPTL4, OTUD1, HSD17B6, TBXA2R, RRN3, RUVBL2, LMNB1, TMSB4Y, YWHAQ, OXCT1, IGFN1, RTTN, PLCB1, CTSA, PHTF2, ADRA2C, WFIKKN1, C4orf33, TOB2, ANKRD1, HEG1, CADPS, HSD3B1, EGR3, KRCC1, TEX14, GJA3, PLK1, CSTL1, ZNF558, COPS3, IL32, PIN4, CD83, NEK2, SLC7A11, NASP, ZDHHC12, ZBED2, BEST1, RGS9, KCNJ5, ABCA4, PSMD12, MACROD1, ZNF577, HAVCR2, SAT1, ARG2, FLG, ZBED3, ZKSCAN3, ZMAT1, SCD, PPP1R14C, CPVL, SPOCK2, CCNA2, CEP78, ABLIM2, ADAM32, CDX2, ZKSCAN4, GET3, CENPP, CCSER1, GPRASP1, ZBTB21, TEX29, JMJD7-PLA2G4B, CAPN8, FGF18, GDF11, MOCOS, NEURL3, IFI6, ENO1, PLOD1, MIDN, ID2, SDHAF1, HACL1, ANO2, CTXN1, DIAPH3, MTBP, PCYT2, SHLD1, HSD17B7, BORCS8, EGR1, PSMD4, HELLS, ZNF416, MRAS, STK36, RPA2, ARAP3, SLC5A9, IL33, GINS1, GCSAM, XRCC6, PSD, IDUA, CST6, AMMECR1L, PRIM2, CDCA5, FCGBP, TSKU, RAD51AP1, PODXL2, PMFBP1, MVK, DCTPP1, PGAM1, R3HDM2, INHBB, HYAL3, TSHZ1, CDK7, KLHL4, ADGRF1, PCMTD2, CLBA1, ANO9, BCL2L15, SLC46A3, FANCG, HOMER2, TNFRSF11A, TMEM178A, MRNIP, RPS6KA6, KIAA0319, ATP6V1C2, DCAF13, PMAIP1, GJB6, PRSS1, ALKBH2, PPFIA3, LCN2, COL1A1, ZKSCAN1, SLC39A8, ACP3, MIPOL1, NRBP2, MCM7, IKBIP, JUNB, SAP30, HBEGF, MROH7, LYRM9, DIAPH1, GCNA, RNF146, ZNF250, LRIF1, BCL11A, DNA2, THAP2, NCAPG2, DPY19L1, ATOH8, TENT5B, TST, PHACTR3, PTTG1, MAPRE2, NCAPD3, RGS6, NANS, CASS4, KLF7, GXYLT1, SIGIRR, MRC1, SAMD11, ATP6V0D1, ABCB8, LYST, TIPE1, C4orf46, COL4A1, TNFRSF25, BMAL2, ABCB1, GSTO1, NFKBIB, LRRC39, PC, GLDN, CD101, SLC25A40, TJP1, FOXM1, SMIM5, PDE2A, AURKB, TK1, NAPSA, CCL26, GGACT, ZNF362, RARS1, FOLR1, KCNAB1, ETNK2, PCBD1, ASCL2, RAD54L, PRR5L, BARX2, FAM81A, SYT15, ADPRM, PCK2, SERPINE2, PDK2, SAMHD1, CYP24A1, RRM1, NHSL1, SLC16A8, FRAT1, TUBB6, ANKRD22, RGS5, APBB3, SLC25A5, SBK1, FEN1, RPP40, LURAP1L, RRM2, TPI1, LDHA, DHRS3, NDUFAB1, MSI1, IL17D, PDGFA, RBL1, SLIRP, PKMYT1, DNMT1, NFATC4, CHAC2, FGF20, ZNF404, FKBP1A, PALM3, HSP90AA1, ENOX1, PHYKPL, EIF1, PANK4, TRPC1, TBX19, LARP6, ATP6V1H, GAS7, TRIM6, NOXA1, RPL22L1, CDC20, CPEB2, ZW10, KLHDC7B, ABCC3, SULT2B1, L2HGDH, PDHA1, DOK7, LGR5, GDF15, SNRPG, DMRT1, CS, ZNF397, ABCG2, TIMM9, MEGF6, GART, MMAB, ZNF605, SPSB1, MZT1, ZNF25, SHC2, ULK2, UACA, ZNF114, PSMD2, HMMR, GINS2, EFEMP2, AIFM1, H2BC21, ERN2, AKR1C1, NUP35, H3C10, MAP1LC3A, CLHC1, SDR42E1, LRRN4, ZNF503, FAM111B, MYBL1, CAV1, ZDHHC11, ELAC1, CRABP2, FZD7, ATRIP, KALRN, ARHGEF2, FABP5, IDH2, RAB3B, TARDBP, BAX, DEXI, PHGR1, DISP3, ESPN, FILIP1, CHAF1A, TAGLN2, CCNB2, MKNK2, THOP1, TMPRSS2, PSMC1, TLE2, CALR, CHI3L1, LMNB2, PCOLCE2, IQANK1, ANLN, LGALS9B, BTBD3, GPT, SPHK2, TMPRSS4, MCUB, SEMA4C, PIMREG, RALGDS, ZNF398, SFMBT1, OIP5, MATN2, C1QTNF1, SMAGP, USP9Y, SAMD9, ZNF785, RHBDD1, ZNF579, EMG1, IER2, NABP2, MORC2, VWA5A, FAM220A, GUCD1, SLIT1, SIDT1, SKP2, FBXL22, KIF18B, TXNIP, PLAAT3, COLQ, TPRG1, ZNHIT2, CMAS, TMEM154, C16orf86, CHAC1, PSMA2, TMEM150A, SNRPB, ARHGAP40, CDC6, ARHGAP33, S100P, EPHB6, ZFPM1, CENPX, IRS2, SATB1, MYH10, CLIP3, DISP2, SNRPA, BCL2L12, SOX4, MELK, SAA1, GRIN2B, IMMT, PNPLA7, CDK2, NAALADL2, NIPAL2, CENPK, CHRM1, MRPS22, KCNQ5, MMP24, STMN1, AMY2B, SNCG, SASS6, PELI2, BZW2, RAD54B, APOL6, OSR1, VANGL2, SLC25A1, CYP4F12, CCND3, IFT122, ERICH2, SH3BP1, OLFML3, NUP107, CREBRF, ACE, TRIM36, CCRL2, MAOB, ZNF517, KATNAL1, IL20RA, GPD2, RNF208, AASDH, LGR6, TFRC, RAB9B, ARRDC4, CCP110, WNK4, RHBDL1, IGIP, PSMD13, CDA, KIF2C, MAP2K6, N4BP2L2, ZNF140, GRIN2D, ZNF445, DDIT4, MUC12, ENTPD3, SPRY2, FBLN7, PGD, PAFAH1B3, CARF, NFIX, TRPS1, MYCL, KNDC1, SCART1, HOXB8, TYMS, KIF22, FGF21, ABI3BP, CSRNP2, KLHDC9, CFAP70, TCTN2, PDGFRL, CHRM3, PDE9A, MLXIPL, ARID5A, CCT6A, SLC68A1, MYL9, GLIS2, PLEKHH2, FKBP5, CCDC34, KCNAB2, GFPT2, RAET1E, POU2AF3, ZNF827, PARM1, TSPAN8, ZFP2, HLA-E, GADD45G, LRRC75B, ZNF10, CFAP92, LIPG, FAM117B, ZFYVE28, MTHFD1, LGALS1, CDK18, PSMA3, KCNC3, HPGD, E2F8, BTC, SERPIND1, PRKDC, ZNF396, PIWIL4, ZNF613, MRPL13, NLRP6, FEM1B, SLC26A4, BCL11B, GCOM1, ITPKA, SNTB1, KIF20A, LAGE3, ZNF496, RPP38, TECTA, REXO5, SMIM19, FTL, CCDC149, CXCL1, HSPA6, NDUFB6, HRCT1, COX7B, CENPM, SLC25A35, LRP4, RFC4, FASN, NECTIN1, ATP6V1D, TTLL1, ABO, CEACAM19, FOSL2, C21orf91, IGSF22, CDKN1B, CDCA2, CNN3, ILDR1, ATAD3A, SOX9, CXCL2, HNF4G, TFAP2A, DLX6, MCOLN3, NPAS2, NCAPG, SLC24A1, HES2, DOC2A, EFNB2, BMF, FGFR4, PGBD1, KPNA2, RBCK1, TSPOAP1, SLC7A2, NEIL1, GPX3, CENPN, LCP1, KDM7A, KDF1, ZWINT, SLC6A13, MNX1, LRRN2, HES1, LOC102724594, SLC29A1, SCML1, CRISPLD2, GMPPB, INCENP, PSMG1, WRAP53, ZNF703, RASGRP2, PEX3, PROX1, SLC3A2, HOMEZ, SLC25A19, DLG4, TMEM237, FAM216A, MSH4, ATL1, ROMO1, MMS22L, ZNF721, PDSS1, ASPHD2, PIWIL2, DNAH1, LRRC75A, STK32A, NEIL3, FAM194C, AFG2A, BARD1, ATP5MC1, SPTSSB, PKIB, KCTD6, BCAT1, NFIL3, UCP2, MSMO1, ATF3, TAFA3, ULBP1, SLC43A1, XRCC4, SLC12A2, ZNF197, RMI2, PPP1R15A, SUN3, PRR11, ERG28, ANKRD24, CTPS1, PHYHIP, NUP37, HAUS2, CDC25C, SQLE, DNAJB9, POLI, HPSE, ECM1, MYBL2, USP5, HNRNPA3, NR2F1, HAPLN3, TMEM143, ACAT1, GNG2, DNAH12, MUC13, ZNF48, PLCD4, DDX54, ANP32E, MSH2, KCTD15, ALPK1, SYT7, COL9A3, LCN12, SUV39H1, ZFP69, CALM3, PIF1, MYO7B, NRIP3, SDR39U1, TRIM8, CEP120, PNRC1, SHANK2, PTAFR, DHCR7, CD320, ZNF14, CHRNB4, FBXL4, TACC2, THNSL2, CYRIB, RGS2, H2BC12, ARID2, RUMY1, PPIL6, SYCP2, ARSB, EBI3, KLK3, NAV3, ZFP14, CEBPB, PRIM1, CDC45, THSD1, CLPB, ADAMTS13, POLE4, SPATA12, NEB, ZNF44, TRIP13, ZNF337, CENPW, SHCBP1, PRKCG, LIG1, AKR1C2, SRSF1, BIRC5, RGL3, AGMAT, TCEANC, ZNF442, GAREM1, SNRK, ZNF888, CDC7, PHF19, GSTM2, B3GLCT, TTK, ATP6V0E2, GABRR2, VTN, TG, ZNF18, PRORP, ARHGAP4, POU2F2, KLHL24, CPPED1, SLC16A14, CEBPG, SGPP2, SCARA3, CDH2, HSPBP1, NPPB, KCNH8, DSN1, IMPACT, HDDC3, H4C8, NUDT1, TMT1A, ZNF84, ZNF846, RPA1, GDPD5, TOMM40, GCNT3, CTSV, MMD, TUBG1, SMPD1, H2BC15, CALCA, DIPK1A, STX11, FAM167A, H1-10, FMNL3, SMAD9, BRI3BP, P3H2, ZNF391, SLC9A3, HMGCS1, CLDN2, HRNR, TCF20, NME7, CCPG1, ACRBP, EBP, AMPD2, SCFD2, EXD3, PSMB7, ANKRD37, ZNF319, TP53I11, VPS37D, TTF2, ZNF571, ASPDH, NUF2, HNRNPM, KRT15, FGD2, HPCAL4, CHN1, PAQR8, PRR15, ZNF16, ZFP36, ARHGEF4, SERPINB8, ESRP1, KIFC2, PYGB, IFT46, EFHD1, PAICS, ANKK1, CDKN2C, DDIT3, PSMD1, ELFN1, MAFB, C22orf23, PJVK, MFSD2A, IRF2BPL, ABCD3, ZNF117, TUBA4A, CCNE1, FAM3C, SNTA1, KBTBD8, NDRG3, MVD, SNRPD1, SNX10, ZNF717, MBNL1, KIF23, UBE2T, LRRC45, UTP4, C6orf141, ONECUT2, TPBG, WDR76, FAAP24, CSPG5, CTSF, DDIAS, ZSCAN21, NMU, SYT17, KLF5, SPATA7, FOXC1, OGT, SNORC, SPRR2D, TWF2, ZNF619, INSIG1, MCM5, CDK13, SLC25A10, NME3, ADK, TUBE1, EXO1, ANKDD1B, CASP5, TUBA1C, CENPI, KCND3, ZSCAN30, ZNF514, STMN3, FRMD3, ACLY, PROCR, GUCA2A, CLDN5, LRRC41, SMC4, HS3ST5, SPTLC3, TRAIP, IGF2, ZNF419, DGKI, VEGFA, SUSD4, PRELID1, ZDHHC11B, ZNF839, CCDC167, AP2S1, CENPU, PGK1, GPD1L, VRK1, CBX1, KLHDC1, MUC5AC, TNNC1, PSMC2, MCM8, SLC6A9, GPI, CORO1C, IL20RB, PCP4, H4C9, MCM3, PIGL, BCDIN3D, TRIB1, GLMP, HSF4, PLEKHB1, CCL20, ZNF143, PMVK, GINS4, FUCA2, CHD6, ZNF783, LSM6, DEPTOR, APOBEC3B, MYRFL, IPPK, GRIK5, GMNN, CMTM7, CLU, SNX8, SIM2, UBOX5, PRADC1, ATP8A2, LRATD2, SH2B2, RTKN2, DPF1, ZNF862, PSMD3, HES7, KLK1, TNFRSF19, BTAF1, CSAD, FIRRM, MCM2, HGD, FAM20C, TP53INP2, ZNF566, CAPN5, ITGA9, SMC2, H2AC6, CHML, QRICH2, FKBP10, DUSP6, CYP4V2, CCDC146, ASPHD1, EAF2, VWF, PTGES3, TMEM97, PRDM8, ZNF585A, RBAK, AUTS2, CCR2, BUB1, CCDC3, HK1, PCMTD1, SERPINE1, CCDC191, PLK4, CEMIP, MAGEB17, DNHD1, LRP8, MYADML2, ZNF383, CACYBP, CPQ, SULT1C2, OLFML2A, IDI1, ASMTL, PHYHD1, COXFA4L2, SNRPF, HCN2, HIVEP1, ARHGAP39, ATF5, CORO1A, PTPRR, MAT2A, ABCG1, COPS6, KIF4A, PBK, DHCR24, ZNF420, DACT1, DHX9, SLC4A3, GPA33, FOXO3, ZWILCH, LRRC20, PABPC1L, DMGDH, LYPD6, RHOB, SIAH1, ZNF264, KLHL31, CCDC92, CDCA8, CIP2A, SOS2, SPAG5, BEND6, HAS3, WDR62, SLC44A5, PPP1R9A, SOBP, CDKN3, TIMELESS, CEACAM5, YPEL5, PCLAF, LDLR, AKAP12, SLC67A1, SLC25A20, TIPARP, TNC, GTPBP2, ABR, AHNAK2, SACK1E, RANBP1, FDFT1, DHRS9, ZNF37A, TICRR, ZNF488, DISP1, MYH15, ILDR2, AZIN2, SUGCT, LXN, CYB5B, TEDC2, TPM3, SLC16A9, TEX30, CREBBP, RAD51C, NDUFS5, TMEM267, TMEM269, CTNNAL1, CARD14, PCCB, CTSE, LRRC37A3, ASPRV1, SMARCD3, PEX6, ZNF585B, FAS, CHAF1B, ASNS, CRYGS, OAF, LIMA1, JAM3, LGI4, QPRT, ZNF461, NEO1, COMMD4, LSM7, GATA3, ZXDB, ID3, NUP155, FOXRED2, DCP1B, PILRA, PECAM1, TOMM40L, CDCA7, WDR97, PLEKHD1, MOCS2, TOPBP1, PALLD, SLC2A10, CDKN2D, PLXNA2, FAM234B, SLC23A3, ZEB1, RFC2, ERI1, NUDT8, FGD3, SKA3, RASSF6, PI3, ATP2A1, REELD1, LGALS4, SPDL1, STYK1, DCT, LBX2, HSPA4L, SH2B1, SLC5A3, SLC25A4, GSDMB, SCIN, FNBP1, RNF128, RAD51AP2, PFKFB4, ADGRA2, ILF2, CAPN1, MALL, PAQR6, ALDH1L1, KNSTRN, PSMD14, SLC24A4, GRIP1, NPIPB13, HNMT, KLF13, SPTAN1, RACGAP1, ERN1, ADAMTS15, PDE10A, LEPR, PLS3, KLRD1, ZNF341, CCT7, HSP90AB1, CLDN7, H1-0, GALK1, GOLPH3L, KLF4, PRSS2, POLA1, KIF20B, C1S, PBX2, ANTXR2, DYNC2I2, C17orf67, TBC1D16, ZNF518A, NOL4L, LSM3, STRC, POGLUT3, CLSPN, WDR72, PGM2L1, CTTNBP2, ARHGAP19, SLC25A45, CCT4, LTK, FAABTP, SH3GL1, IRF2BP2, ACSM3, KLF8, NPDC1, FOXA1, HEXD, ANXA2, CENPQ, LDLRAD1, MCM4, ARMH1, C12orf75, PARPBP, CDKN1A, NUDT6, IL11RA, ZNF83, E2F7, STAC3, CAMK1D, TK2, PGM2, CDCA7L, CLYBL, DDX46, AHRR, CCNE2, RILPL1, SKA2, ITGBL1, CCNB1, AARS1, ARHGDIB, IL1R2, SNRNP25, CAMK2N2, NT5E, CXCR6, UPK3A, BRIP1, NLGN3, DCST2, HECW2, PBX1, ZNF432, WBP1, DEGS2, RABL2A, ARHGEF39, ORC1, WWC2, CHRD, CBX4, ZNF385C, SH3PXD2A, ZKSCAN8, TCEA1, GPRIN3, ZNF189, CPAP, KIF11, THBS3, POU6F1, EIF5AL1, UTRN, ZNF467, HAPSTR1, DLAT, DENND6B, LIME1, C12orf42, PBX3, VBP1, PSMC5, LRRC27, ANXA6, TSPAN3, NIBAN1, PHLDA1, TRAPPC6A, GSTM4, DEPDC1B, ZSCAN26, HPRT1, CEP135, GUCA1B, EIF5A, LHFPL4, FBXW10, SYNJ1, HAT1, PNPLA1, TRAF1, ABAT, KCNJ10, CDNF, ZIC2, ZG16, NEBL, ACTRT3, AQP5, CCT8, BEAN1, ZNF408, CRIPTO, ST14, NUDT15, BCOR, IDH3B, LPIN1, ZNF629, C10orf143, FERMT2, ACSL4, SKIC2, CCDC69, HNRNPL, LONRF1, DUSP4, ZNF746, CENPO, NPNT, IPO11, OSBPL6, ZNF554, GLDC, GALM, CR2, PTPRM, UGT8, CLEC18B, MST1, POLA2, PYGL, NUBP1, LNPK, SPARC, NDFIP2, PRPS1, NDC1, RAD18, SMC1A, MTURN, MCM6, SMAD6, DUT, C1QTNF2, ZNF333, STARD9, HOXB9, PPIH, BPNT1, TRIM13, CHRNA9, GNE, EGR2, TXNDC17, BOP1, HMGCR, SHANK1, ZNF182, NLRC4, PSMB6, CCDC154, SLC30A1, NEK3, PLIN1, WNT7B, CAMP, PSMC4, NFE2L1, H2BC5, ACACA, DAPK2, HAUS8, CD177, MYO1B, CCT5, REEP1, CAPN3, KCNQ1, CD72, RAB1B, HAS2, NAV1, APLP1, PRKCQ, SLC8A1, MAP3K7CL, CEACAM6, ORC6, TAF5, ZNF449, C3orf52, L3MBTL3, ATAD2, LAMP3, DIO3, EPHB3, ZNF441, POLR3K, CDRT4, TRIM66, RESF1, NUPR1, DTL, ARHGEF40, SPATA2L, EFNB1, PLOD2, IFIT1, IKZF2, ADM2, CPA4, ZNF181, HOXC11, C1orf105, GALNT18, CHEK1, CACNB2, CA11, CNFN, CD109, DSCC1, RNF187, HOXA1, ZNF425, FANCI, SAXO4, ZSCAN16, APOO, CDCA3, CFTR, DPP3, ALPP, TMEM14A, MPC2, ERCC6L, SCNN1D, NOX1, BDKRB1, CYSRT1, PFKM, SOAT1, CALD1, ZMYND15, MARK1, PARD3B, GCNT1, XRCC2, GM2A, BTG1, FGFR3, IFT25, RARRES2, SMOX, UHRF1, CBX8, LZTS3, SLC16A4, FOXQ1, DTYMK, ZNF616, RCC1, TRPM5, HOXD9, LTB4R, ARRB1, MYCBP, XPOT, MPP2, TCEAL3, DAB2, DYNC2H1, ATAD5, VGLL1, ADISSP, MAPK8IP3, FBXO44, MSS51, SH3TC2, CLCN5, WDCP, RGS16, PPM1L, MPDU1, SNRPD3, ABCA3, RBBP6, AQP3, MFSD1, STIP1, CBY2, DDAH1, SFXN2, CAPS, TBCD, TSC22D1, TAF1, CNOT12, DLGAP5, NCKAP5L, PEAR1, CCDC39, ADAMTS19, GJA4, NANOS1, PARP1, ASF1B, TCP1, NCAPD2, NPHS1, ZNF711, CD8A, SYTL1, CDC25A, GTF2H2C, TGM2, SLC25A36, NTN5, DBI, PRTFDC1, CEP55, ZNF574, SLC1A3, NPC2, PDK4, AMIGO2, INTS6L, ZSCAN9, MIA2, GOLGA6L9, DCAF10, TSNARE1, ELAPOR1, AVIL, DYNLL1, POLE2, BHLHE41, ZNF627, DENND2A, HTR3A, EPHX2, MATN3, KRT71, PPARA, REEP2, C17orf113, POP1, ZFHX2, WDHD1, GBE1, ZMYM5, KDM1A, PSMB2, NRP1, ZNF532, ASRGL1, ALYREF, NUDCD1, ID1, AJUBA, ZNF860, DNAJB5, P2RY6, CRIM1, MCM10, CLTB, CA2, GPATCH11, MLH1, LRATD1, CPA5, ZNF596, COX17, HNRNPD, RNF217, LSM4, C6orf163, GOLGA8A, PTDSS1, HSPA2, ARF6, TPGS2, SLC39A10, ADRB1, PPIA, MYRIP, TSC22D3, IGSF9B, HGSNAT, MBOAT2, GGCT, IDNK, ARRDC3, PRKACA, GPR3, ACAT2, TPX2, CST5, MIS18A, RUMY4, BICRAL, UNC5B, PDE4A, NDC80, PRDX4, MGST1, RORC, SPRED3, HYAL1, IL7R, E2F2, WNT4, MYL5, SKAP2, XRCC5, CCNL2, CCDC28B, MAP7D2, CAVIN1, RASGEF1A, C1GALT1C1, RPL10, TNNT2, FUT3, ZNF695, SUSD1, CFL2, BUB1B, ATP6V1A, ITGA10, FOXP1, CTSC, ARL14EP, PLCH2, MAD2L1, RB1, H1-2, CCT2, CACNG4, SIGLEC6, OAS3, TNFAIP2, WDR27, KIF17, SPRY4, PPP5C, UQCR11, MTFR2, GAL, EPHB2, AP1M1, PLEKHG1, LYPD5, NRGN, LHX6, P2RY2, TMEM50B, NKD1, LMCD1, ANKRA2, FASLG, RPP30, DARS2, ACOT7, STRIP2, NPR2, TIPIN, TNFRSF10B, SPINK5, ZNF843, PKD1, FOXD2, RFX3, RPA3, EP300, FANCF, ISOC2, CSE1L, OPLAH, TTLL3, WSCD1, POLD1, RDX, GLI2, AMOTL1, BBC3, FADS1, FRS3, SLC13A4, E2F1, AP1S3, ATP6V0A4, SGK3, LMF1, ZHX2, ANKRD2, TENM3, GLA, EARS2, SKIL, DLL4, NRARP, STXBP6, PRKD3, EFNA1, ZNF367, MSRB1, HNRNPLL, HAUS1, TMEM160, N4BP2L1, REN, NPIPA7, GRB10, CXCL8, IMPDH2, FAM43A, ZNF598, PSMC3, AURKA, GADD45A, SPC24, XBP1, FANCM, PLCB2, NECAB2, KNL1, CENPH, PCED1B, NOS2, SORT1, FIBCD1, SMS, TMEM236, ADO, RAB7B, LAP3, ALDH4A1, ATOX1, ZNF32, MISP3, GALNT5, GADD45B, XYLT1, CSTF2, PGGHG, RASIP1, ESCO2, NME1, KLF2, FSIP2, IGFL2, ZNF2, ZC3H6, LFNG, NCAPH2, MID1IP1, CKS2, ZSCAN29, GPRC5C, FEM1C, PHTF1, GPCPD1, IL13, DPP4, MRPS18C, ECT2, PNPT1, PXYLP1, DSC2, SNCAIP, MDH1, HIRIP3, LSS, SLC30A3, PGM5, NCAPH, CDK1, CEBPD, C1QL1, MPP1, ARX, PEX12, CFAP53, ZNF329, HOXD8, TANGO6, KDM4D, PDIA4, IL1RN, TANK, NAPA, SLC25A13, NOS3, PNPLA3, SGSM1, SESN2, CYP27A1, ASB9, CDK5R1, GAS2L1, SGK2, ZNF546, ROBO3, IER5L, JMY, PRDX1, SDSL, NDUFB3, TBC1D3L, FANCB, FANCD2, NUDC, TLR6, ZNF555, HYCC1, TMTC2, TRIM45, DHFR, PSMA5, OLFM2, SDCBP2, SCEL, POLD2, RANGAP1, ADAM11, AGFG2, WNT10A, SULF2, FH, ZNF777, ZNF19, HR, TPRKB, CUTC, PLAT, METRNL, MAP7D3, ATP5MC3, TNFSF13B, TGIF1, EDA, ATP2C2, LAPTM4B, CAMK2N1, RDH14, EEF1AKMT3, DUSP16, FBXO32, RGS11, EBNA1BP2, COL5A2, SH3RF3, CETN2, IQGAP2, FDPS, MFSD6L, AP1B1, TPTE2, FKTN, TRNP1, GPN3, GSTM3, FIGNL1, ZBTB7C, USP40, SRRT, SLC22A15, SIX5, PDK3, CCT6B, LYPD6B, MFAP3L, MKX, NT5DC2, NUP93, TMEM109, PRLR, LYPD3, QPCTL, PCNA, ATG4A, ZNF768, PARP6, NOTCH1, KLF10, EIF2B3, SLC16A5, ERRFI1, KIF3C, KLHL29, HERC5, AKAP5, SHMT1, DHRS2, YIF1B, RGS22

Column: 41467_2024_49673_MOESM3_ESM.xlsx-DLD1_IR_vs_untreated_Mock-Symbol
Genes (453): PCP4, RASL10A, MIPOL1, PGBD4, CORO1A, TMEM200A, CKMT1A, PIDD1, SLPI, CHSY3, TEX36, INTS3, PROX1, NNMT, SLC30A10, FAM13A, ZSWIM4, PCYOX1L, CUTC, RGS19, MAP2K6, SYNGR3, EPHB6, AQP5, ADAMTS19, ADI1, AMER1, MKRN2OS, PCSK9, FBF1, NUAK1, TLDC2, GOLT1A, ZNF585A, CD101, ZNF248, APOL1, CST7, HRAS, ALS2CL, GPRIN3, SYT17, SCN5A, RPS6KL1, REG4, PID1, PDPK1, MX2, PEAR1, EIF5A2, UTP23, VIPR1, CLIC5, PHGR1, KCTD11, PLXDC2, SDR42E1, TNFSF13B, IFITM2, ANO2, TRIB2, BAHCC1, TPCN1, NLRC5, LSMEM2, PPP1R3E, H3-5, FOXN1, CHCHD6, U2AF1L4, FUT3, ATG16L2, CHRNA9, DENND6B, CYP4F2, SERPINB5, SZT2, TNNC1, VSNL1, GARIN1A, CDKN2A, CCDC80, BTN3A2, SV2C, FOXC1, ADGRL2, HOXD13, WDR5B, RELL2, ADAMTS13, MESP1, MCOLN3, LPAR1, ZNF461, ADPRM, CALD1, RAD52, CD200R1, LIN7A, ALDH1A3, SALL4, NT5C3B, NR2F1, ZNF443, NLGN2, N4BP2L1, EFNB1, RASGEF1B, ANTXR2, ALOXE3, DIO3, VLDLR, SOX6, VIL1, WFIKKN1, BAIAP3, TBC1D9, CD99, BTN3A3, LIX1L, CYP4B1, TMEM198, CASS4, ENTPD3, ARHGDIB, SYNGR4, AKR1B1, ARSJ, CSRP2, ZNF613, ZNF559, MED18, MYRFL, SEMA6B, NRXN3, PDE10A, ODAM, RHBDF2, WNT5A, KLHL4, OSBPL6, ZNF618, ABCB1, APOBEC3G, NRBP2, CALCA, MAFB, NT5C2, PYGL, TGM1, TSPAN3, NDUFC2, MEIS3, TTLL7, ABCA3, LRGUK, FGF18, EMILIN1, NEO1, PDE4B, KIAA0232, PDE4D, SLC39A8, GNAI1, CARMIL3, LOXL1, MSLN, SATB1, ARRDC4, SULF2, DHRS3, USP6, SNPH, EIF5AL1, RMI2, PRR9, ENTPD6, SPTB, CADPS2, TOGARAM2, CAPN5, PLA2G4A, KLKB1, ITGA1, EN2, MYLK, MGST1, UBE2L6, KISS1, MINK1, ALDH1L1, TNNI2, ZNF470, FERMT2, ABCA5, PROM1, MYO7A, ZBTB26, NOXA1, LRATD1, HYCC1, CACNA2D1, BDNF, SUN2, WSCD1, SHC2, ARRDC3, ETV1, IKBKB, SIPA1L2, CYB5R5, RGL1, IL13, NAAA, AQP3, PROS1, GPC4, IL15, SMPDL3B, ABCA12, SLC26A7, SERPINE1, EEF1A2, ADM2, CLCN7, TP53AIP1, CCL20, PCOLCE2, LRRC75B, LY9, BCL11A, HMGN5, QRICH2, MKX, RASIP1, ATP1A3, HAPSTR1, NOTCH3, FAM194C, BTBD16, POU2AF3, BATF2, TENT5C, TMT1B, FBXW10, CPE, SELPLG, NEURL3, CFTR, AUTS2, FRAS1, NPPB, CTC1, NEK11, EHD2, HAS2, NPNT, S100A4, FHOD3, ABCG2, DLX6, PRKAR2B, ZNF711, ERVMER34-1, HLTF, SHLD1, EPHA10, MARVELD1, SYNE1, BARX2, ABCG1, MMP14, AVIL, TSPAN12, C2orf66, NECTIN3, ZNF514, ABI3BP, NIBAN1, SERPINE2, TMPRSS4, AHNAK2, SERPINI1, H4C9, PON3, TRIM6, PDE8B, PTGS2, CXCL5, ANKRD36, FUOM, RAB30, IGFL4, RHOBTB1, DHFR2, FCGR2A, LYSMD4, CCDC3, GCA, OLFML3, HIC1, HCLS1, PALLD, IKZF2, ANKMY1, NPM2, PRKCG, RPS6KA6, TBX1, GXYLT2, PKIG, SLC9A2, RGS16, EIF6, FGG, IL17RD, PRKCQ, ITPR2, TG, SNAP23, RUBCNL, SULT1C2, MGAT5, SRRM3, CPQ, TXNIP, NKAIN2, CORIN, SEMA5A, CYBRD1, DIPK2B, FANK1, CTXN1, HNF4G, QPRT, GABRE, ADRB2, ARHGAP40, PRKACB, ZFP69, TMEM47, IL33, NDRG2, DOC2A, MAP2, PPIL2, NBEA, CADM1, SLC44A5, SH3BGRL, ANK2, SPOCK2, ZNF738, SORBS1, SVBP, WDR77, CLEC18A, TEX29, B4GALNT3, LAMA2, STK39, IL20RB, OPLAH, KCNH8, GLDC, ELFN2, FOXD2, ADGRF1, SUSD4, SPATA6, MYRIP, ZNF615, LRRN1, KCNS3, RECK, DSE, RGPD5, TYW2, HSPG2, BTN3A1, CEP126, FGF2, RBMS3, TMEM150C, CRACDL, CACNB2, XRCC2, TCEA2, MYO18A, TEX14, PDE3B, HOXD8, SLC16A2, RBM12B, MEIS2, TMEM236, TSPOAP1, SLC6A13, RNF43, S100A13, CADPS, SPIN3, ARVCF, PTPRS, ZDHHC11B, ZNF117, PEX12, FAM86B1, KCNQ5, CHRM3, C2orf72, FAM149A, CRYBB2, LHX5, RASSF9, AMOT, GMPR, PTK7, KLF10, TCEAL8, SDR16C5, DAPK2, SERPINB9, ZNF420, LPIN3, PNMA2, PARN, LMTK1, UGT8, ANGPT1, CRTAM, RAD9A, EGFL7, SIX4, MEGF6, ZNF614, PITPNM2, FGFR3, FRMD4A, PRPF40B, QPCT, CDKL4, SLC2A3, FAM124A, DGKA, DNAJC6, PRSS12, DNAH1, SEMA3F, SCUBE2, MICOS10, HEG1, TEX9
